Paper: PMC10796078
Gene lists read by software from the paper's tables and supplementary files (Rummagene). Names were converted to human gene symbols, whatever the organism studied; row order is not kept.

Column: sciadv.adi3664_sm.pdf-149-ELF4
Genes (5): CREB1, E2F5, E4F1, KLF14, RUNX1
